Paper: PMC5112607
Source: Rummagene, which extracts columns of genes from supplementary tables. Genes are given as human symbols even where the study used another organism, and not in the table's order.

Column: or-36-06-3113.nxml--Gene
Caption: 1 µl cDNA, 0.75 µl each of forward and reverse primers at 10 µmol/l (**Table I**)  Primer sequences for qRT-PCRGAPDHHOTAIREZH2Suz12EEDLSD1RESTCoRESTDNMT3ADNMT3B
Genes (7): EZH2, DNMT3A, KDM1A, REST, EED, GAPDH, DNMT3B
